Source: Rummagene, which extracts columns of genes from supplementary tables. Genes are given as human symbols even where the study used another organism, and not in the table's order.

Genes (1990): A2M, AAK1, AAMDC, ABCA2, ABCC5, ABCC9, ABCD3, ABCD4, ABHD2, ABLIM1, ABR, ABT1, ABTB2, ACAA2, ACACA, ACADM, ACAT1, ACBD5, ACKR3, ACLY, ACO1, ACO2, ACOT2, ACSL1, ACSL3, ACSS2, ACTA1, ACTA2, ACTB, ACTC1, ACTG1, ACTN1, ACTN2, ACTN4, ACTR1A, ACTR2, ACTR3, ACTR8, ADAM19, ADAM23, ADAM9, ADAMTS12, ADAMTS9, ADAR, ADCY5, ADCY6, ADD1, ADD3, ADGRF5, ADGRL2, ADH5, ADI1, ADIPOR1, ADIPOR2, ADPRHL1, ADRB1, ADSL, AFDN, AFF1, AFF4, AFG3L2, AGFG1, AGK, AGL, AGT, AHNAK, AHR, AIFM1, AIG1, AIMP2, AKAP11, AKAP13, AKAP6, AKAP9, AKT1, ALAS1, ALDH1L1, ALDH2, ALDH5A1, ALDH6A1, ALDH9A1, ALDOA, ALDOC, AMOTL1, AMOTL2, ANK2, ANK3, ANKMY2, ANKRD1, ANKRD2, ANKRD30BL, ANKRD46, ANKRD52, ANP32A, ANP32E, ANXA11, ANXA5, ANXA6, ANXA7, AOPEP, AP1G1, AP2B1, APAF1, APBB1, APLNR, APLP2, APOBEC2, APOD, APOL2, APP, APPL1, AQP1, AQP7, ARCN1, ARF1, ARF4, ARF6, ARFGEF1, ARFGEF2, ARHGAP1, ARHGAP10, ARHGAP26, ARHGAP35, ARHGAP5, ARHGDIA, ARHGEF12, ARHGEF17, ARID1A, ARID2, ARID5B, ARIH1, ARIH2, ARL10, ARL6IP5, ARMCX3, ARMH3, ARPC1A, ARPC2, ARPC5, ARPP19, ARRDC4, ART3, ASAH1, ASB2, ASCC3, ASPH, ASPN, ASXL1, ATAD1, ATAD2B, ATF4, ATF6B, ATF7IP, ATMIN, ATOSA, ATP11B, ATP13A3, ATP1A1, ATP1A2, ATP1A3, ATP1B1, ATP2A2, ATP2B4, ATP5F1A, ATP5F1B, ATP5F1C, ATP5F1D, ATP5F1E, ATP5IF1, ATP5MC1, ATP5MC2, ATP5MC3, ATP5MG, ATP5MJ, ATP5MK, ATP5PO, ATP6AP2, ATP6V0A1, ATP6V0E1, ATP6V1C1, ATP6V1D, ATP6V1H, ATP8A2, ATPAF1, ATRN, ATXN10, ATXN2L, AUH, AZIN1, B2M, B3GALT2, B3GNT2, B4GALT1, BACH1, BAG2, BAG3, BAZ1B, BBS9, BCAM, BCL7B, BEX3, BLCAP, BMP2K, BMPER, BMPR1A, BMPR2, BNIP2, BNIP3, BNIP3L, BPNT2, BRD4, BRWD1, BSG, BTBD1, BTBD3, BTG2, BTRC, BZW1, BZW2, C14orf180, C18orf32, C1QC, C1R, C1RL, C3, C5orf15, C7, C8orf44-SGK3, CAB39, CACNA1C, CACNA1D, CACNA2D1, CACNA2D3, CACTIN, CADM1, CALD1, CALM1, CALM3, CALR, CALU, CAMK2D, CAMTA1, CAND1, CANX, CAP1, CAP2, CAPN7, CAPNS1, CAPRIN1, CAPZA2, CAPZB, CARD10, CASQ2, CAST, CAT, CAV1, CAV2, CAVIN1, CAVIN2, CAVIN4, CBFB, CCDC141, CCDC39, CCDC47, CCDC80, CCDC91, CCL2, CCN2, CCNB1IP1, CCND1, CCND2, CCNT1, CCNT2, CCSER2, CCT4, CCT5, CCT8, CD151, CD164, CD34, CD36, CD46, CD47, CD55, CD59, CD63, CD74, CD81, CD9, CD93, CDC37L1, CDC42BPA, CDC42EP3, CDC50A, CDC73, CDH11, CDH13, CDH2, CDH5, CDIN1, CDK12, CDK18, CDKN1A, CDKN1B, CDS2, CELF1, CELF2, CFH, CFL1, CFL2, CFLAR, CHAMP1, CHD4, CHD9, CHLSN, CHMP1A, CHSY3, CILP, CISD1, CITED2, CKAP4, CKB, CKM, CKMT2, CLASP1, CLCN3, CLEC14A, CLGN, CLIC4, CLIP1, CLK1, CLNS1A, CLPX, CLTA, CLTC, CLU, CLUH, CMPK1, CMTM8, CMYA5, CNBP, CNN1, CNN2, CNN3, CNOT11, CNOT4, CNTNAP2, COA1, COL12A1, COL15A1, COL1A1, COL1A2, COL21A1, COL24A1, COL27A1, COL3A1, COL4A1, COL4A2, COL5A2, COL5A3, COL6A1, COL6A2, COL6A3, COL8A1, COP1, COPA, COPB2, COPG1, COPS2, COPS3, COPS4, COQ10B, COQ9, CORO1C, COX14, COX17, COX4I1, COX5A, COX5B, COX6B1, COX6C, COX7A1, COX7A2L, COX7B, COX7C, COXFA4, CPAMD8, CPD, CPEB3, CPEB4, CPED1, CPNE3, CPQ, CPVL, CRADD, CREB5, CREBRF, CRIM1, CRIP2, CRY2, CRYAB, CRYM, CRYZ, CS, CSDE1, CSMD2, CSRP3, CST3, CTDP1, CTIF, CTNNA1, CTNNA3, CTNNAL1, CTNNB1, CTNND1, CTSA, CTSB, CTSD, CTSL, CUL5, CXADR, CXCL12, CXXC5, CYB5R3, CYBRD1, CYC1, CYCS, CYP1B1, CYP2J2, CYP4X1, CYRIB, DAAM1, DAD1, DAG1, DAGLB, DAPK3, DARS2, DAZAP2, DBI, DCBLD2, DCN, DCTN5, DCUN1D1, DCUN1D2, DCUN1D4, DDAH1, DDB1, DDI2, DDOST, DDR2, DDX17, DDX18, DDX24, DDX42, DDX5, DDX6, DECR1, DEDD2, DEGS1, DELE1, DES, DESI2, DGAT2, DGKB, DGKD, DGKI, DGLUCY, DGUOK, DHFR, DHPS, DHX15, DHX32, DHX9, DICER1, DIMT1, DIO2, DIP2C, DKK2, DKK3, DLAT, DLC1, DLD, DLG2, DLGAP4, DLL1, DLST, DMD, DNAAF9, DNAJA1, DNAJA3, DNAJB11, DNAJB14, DNAJB4, DNAJB5, DNAJB9, DNAJC10, DNAJC13, DNAJC15, DNM1L, DNM3, DOCK9, DPP10, DPY19L1, DPY19L2, DPYSL2, DPYSL3, DSG2, DSP, DST, DSTN, DUSP1, DUSP3, DUSP8, DYNC1H1, DYNC1LI2, DYNC2I1, DYNLL2, DYNLT1, DYRK1A, DYRK2, DYSF, ECHS1, ECI1, ECPAS, EDF1, EDIL3, EEF1A2, EEF2, EEIG1, EFCAB11, EFEMP1, EFR3A, EGLN3, EGR1, EID1, EIF1, EIF1AX, EIF1AY, EIF1B, EIF2B5, EIF2S3, EIF3A, EIF3I, EIF3L, EIF4A2, EIF4EBP2, EIF4G1, EIF4G2, EIF4H, EIF5, EIF5A, EIF5B, ELAC2, ELAVL1, ELF1, ELN, ELOVL5, EMCN, EMP2, ENG, ENO1, ENO3, ENPP4, EOGT, EPAS1, EPC1, EPDR1, EPG5, EPHA2, EPHA6, EPRS1, EPS15, EPS8, ERBB4, ERC1, ERGIC1, ESYT2, ETF1, ETFA, ETFDH, ETS1, ETS2, EXOC1, EXOC6B, EYA4, EZR, F2R, F3, FABP3, FABP4, FAM110B, FAM120A, FAM135A, FAM177A1, FAM222B, FASTKD1, FAT1, FBLN1, FBLN5, FBN1, FBXO3, FBXO32, FBXO34, FBXO40, FBXW11, FCHO2, FCHSD2, FEM1B, FEM1C, FERMT2, FGD6, FGF1, FGF12, FH, FHIP2A, FHL1, FHL2, FHOD3, FIGN, FILIP1, FILIP1L, FITM1, FITM2, FLNA, FLNC, FLT1, FMC1-LUC7L2, FMN1, FMO5, FMOD, FN1, FN3K, FNDC3A, FNDC3B, FNIP2, FOS, FOXP1, FOXP2, FRZB, FSTL1, FTH1, FTL, FUBP1, FUBP3, FUCA1, FUCA2, FXR1, FYCO1, FYTTD1, FZD4, FZD8, G3BP1, G3BP2, GAB1, GAB3, GABARAPL1, GALNT1, GANAB, GAPDH, GAREM1, GASK1B, GATA4, GATA6, GATM, GBA2, GBE1, GCLC, GCNT2, GDI1, GDI2, GEM, GFM1, GFM2, GFOD1, GFRA1, GHITM, GIGYF2, GIPC2, GJA1, GJA3, GLP1R, GLRX3, GLS, GLUL, GLYR1, GMFB, GNA12, GNAI2, GNAS, GNB1, GNG12, GNG5, GNL2, GNPTAB, GNS, GOLGA3, GOLGA4, GOLGA5, GOLIM4, GORASP2, GOT1, GOT2, GPD1L, GPHN, GPI, GPNMB, GPRC5B, GPX3, GRB10, GRIA3, GRID1, GRID2, GRIK3, GRIN2B, GRINA, GRM1, GRM7, GRPEL1, GRSF1, GSK3B, GSKIP, GSN, GSPT1, GSTCD, GSTO1, GSTP1, GTF2B, GTF2F2, GYG1, GYS1, H1-10, H1-2, H2AZ2, H2BC21, H3-3B, H4C5, HACD1, HADH, HADHA, HADHB, HAGH, HAND2, HARS1, HBEGF, HBP1, HBS1L, HDAC2, HDAC5, HDHD5, HDLBP, HEATR3, HECA, HECTD1, HEG1, HERC1, HERC3, HEXA, HIC1, HIGD1A, HIGD2A, HIPK1, HIPK2, HIPK3, HIVEP1, HK1, HLA-A, HLA-B, HLA-DRA, HLA-E, HMBOX1, HMGB2, HNRNPA0, HNRNPA2B1, HNRNPDL, HNRNPH1, HNRNPH2, HNRNPH3, HNRNPK, HNRNPL, HNRNPU, HOMER1, HOOK2, HOOK3, HRC, HSBP1, HSD17B4, HSDL2, HSP90AA1, HSP90AB1, HSP90B1, HSPA1A, HSPA4, HSPA5, HSPA8, HSPA9, HSPB1, HSPB6, HSPB7, HSPB8, HSPG2, HSPH1, HTRA3, HUWE1, HYOU1, IARS2, IBTK, IDH2, IER3, IFI16, IFI44L, IFITM3, IGF1, IGF1R, IGF2, IGF2R, IGFBP3, IGFBP5, IGFBP7, IL6ST, ILK, IMMT, IMPA1, INPP4B, INPP5A, INS-IGF2, INSC, INSR, IPO5, IPO7, IQCJ-SCHIP1, IREB2, IRF2BP2, IRS2, ISCU, ISLR, ISOC1, ITFG1, ITGA1, ITGA3, ITGA5, ITGA7, ITGAV, ITGB1, ITGB1BP2, ITM2B, ITM2C, ITPR1, IVNS1ABP, JAG1, JAK2, JAZF1, JCAD, JPH2, JUN, JUNB, JUND, JUP, KALRN, KANK1, KAT8, KBTBD2, KCNIP4, KCNK1, KCNQ3, KCTD12, KDELR2, KDM3A, KDM4A, KDM4C, KHDC4, KHDRBS1, KIAA0232, KIDINS220, KIF13A, KIF1B, KIF5B, KIFAP3, KIFBP, KLC1, KLF2, KLF9, KLHDC2, KLHL24, KLHL31, KLHL7, KMT2C, KPNA3, KPNA4, KPNA6, KPNB1, KSR2, KTN1, LAD1, LAMA2, LAMA4, LAMB1, LAMB2, LAMC1, LAMTOR1, LAP3, LAPTM4A, LAPTM4B, LARGE1, LARP4, LATS1, LCLAT1, LCMT1, LCOR, LDB2, LDB3, LDHB, LETM1, LGALS1, LGALS3, LGALS3BP, LGALS8, LHFPL2, LHFPL6, LIFR, LIMCH1, LIMS2, LIN7A, LIN7C, LMNA, LMO7, LMOD2, LMOD3, LMTK2, LNPEP, LPL, LPP, LRIG1, LRIG3, LRP1, LRP1B, LRP5, LRPPRC, LRRC28, LRRC49, LSM14A, LSM14B, LTBP1, LTBP2, LTBP4, LUC7L3, LUM, LURAP1L, LYPLAL1, MACF1, MACROH2A1, MACROH2A2, MAEA, MAGED2, MAGI2, MAGT1, MAN1A2, MAN2A1, MAOA, MAP1A, MAP1B, MAP2K4, MAP3K2, MAP3K20, MAP4, MAP4K3, MAPK1, MAPKAP1, MAPKAPK2, MAPKAPK3, MAPRE2, MARCHF1, MARCHF6, MARCHF7, MARF1, MARK3, MARK4, MASP1, MAST2, MAST4, MAT2A, MAT2B, MATR3, MAX, MB, MBD2, MBNL1, MBNL2, MCAM, MCCC1, MCCC2, MCF2L, MCFD2, MCL1, MCM3, MCM9, MDH1, MDH2, MED12L, MED13, MED14, MED23, MED26, MEF2A, MEF2D, MEOX2, MESD, METTL17, MEX3C, MFGE8, MFN2, MGAT4B, MGAT5, MGLL, MGP, MGST3, MIA3, MICAL2, MICU1, MID1, MIDN, MIGA1, MIMS2, MINDY2, MITF, MKNK2, MLEC, MLIP, MLLT10, MLYCD, MMADHC, MMP2, MMUT, MOAP1, MOB1A, MOB2, MPC1, MPC2, MPHOSPH8, MPRIP, MRAS, MRC2, MRPL15, MRPL19, MRPL3, MRPL32, MRPL35, MRPS23, MRPS27, MRPS35, MRPS7, MRTFB, MSI2, MSN, MSRB3, MT-ATP6, MT-ATP8, MT-CO1, MT-CO2, MT-CO3, MT-ND2, MT-ND4, MT-ND4L, MT-ND5, MT-ND6, MTDH, MTFR1L, MTNAP1, MTPN, MTUS1, MTX2, MXD4, MXRA7, MYADM, MYBPC3, MYDGF, MYH10, MYH11, MYH6, MYH7, MYH7B, MYH9, MYL12A, MYL12B, MYL2, MYL3, MYL4, MYL6, MYL7, MYL9, MYLK, MYLK3, MYO18A, MYO18B, MYO1C, MYOCD, MYOM1, MYOM2, MYOM3, MYOZ2, MYPN, MYRIP, MYZAP, NAALADL2, NACA, NAMPT, NAP1L1, NAP1L4, NARS1, NAV1, NBEA, NCAM1, NCEH1, NCK2, NCKAP1, NCOA2, NCOA4, NCOA7, NCOR1, NCOR2, NDFIP1, NDFIP2, NDN, NDRG1, NDRG2, NDRG4, NDUFA1, NDUFA10, NDUFA12, NDUFA5, NDUFA6, NDUFA8, NDUFAB1, NDUFAF3, NDUFB2, NDUFB3, NDUFB4, NDUFB6, NDUFB9, NDUFS2, NDUFS3, NDUFS6, NDUFS8, NDUFV1, NDUFV2, NDUFV3, NEBL, NEDD4L, NEDD9, NEK7, NES, NET1, NEXN, NF1, NFAT5, NFE2L1, NFE2L2, NFIB, NFIC, NFX1, NHLRC2, NIBAN1, NID1, NID2, NIPSNAP2, NMRK2, NMT1, NNT, NOAZFP, NOL4L, NOP56, NPC2, NPEPPS, NPLOC4, NPPA, NPPB, NPTN, NR3C1, NR4A1, NRAP, NRARP, NRP1, NTM, NTN4, NUAK1, NUCB1, NUCKS1, NUCLEOLIN, NUP214, NUP58, OAZ1, OBSCN, OCIAD1, ODC1, OGDH, OGN, OGT, OPA1, ORC2, OS9, OSBP, OSBPL10, OSBPL1A, OSBPL8, OSBPL9, OST4, OTUD1, OTUD4, OXA1L, OXCT1, PABPC1, PAFAH1B1, PAFAH1B2, PAIP2, PAIP2B, PALLD, PALMD, PALS1, PAM, PANK3, PAPPA, PARK7, PARM1, PARN, PARP1, PARP14, PBX2, PCBP1, PCBP2, PCBP3, PCCA, PCCB, PCDH1, PCDH7, PCGF5, PCGF6, PCM1, PCMTD1, PCNX1, PCSK2, PCYOX1, PDCD10, PDCD4, PDCD6IP, PDCD7, PDE10A, PDE12, PDE1C, PDE3A, PDE4DIP, PDE7A, PDGFRB, PDHA1, PDHB, PDHX, PDIA6, PDK1, PDK2, PDK3, PDK4, PDLIM1, PDLIM3, PDLIM5, PDP1, PDS5B, PDZD2, PEA15, PEBP1, PER1, PERM1, PFKFB2, PFKM, PFKP, PFN1, PGAP4, PGM1, PGM5, PGRMC2, PHAX, PHB1, PHF10, PHF20L1, PHF8, PHKA1, PHKB, PHLDB2, PHTF2, PIAS1, PIAS2, PICALM, PID1, PIK3CB, PIK3R1, PIK3R4, PIKFYVE, PINK1, PITPNB, PITPNC1, PITRM1, PJA2, PKD2, PKIA, PKM, PKP2, PLAA, PLCB1, PLCE1, PLCL1, PLCXD3, PLEC, PLEKHA1, PLEKHA5, PLIN2, PLIN4, PLK2, PLN, PLPP1, PLPP3, PLS3, PLTP, PLXNB2, PMP22, PMPCA, PMPCB, PNISR, PNPLA2, PNPLA8, PNRC2, PODXL, POLR2C, POLR2L, POLR2M, POLR3E, POPDC2, POR, POSTN, POT1, POU2F1, POU2F2, PPARGC1A, PPFIA1, PPFIBP1, PPIA, PPIB, PPID, PPIG, PPM1A, PPM1H, PPM1K, PPP1CB, PPP1CC, PPP1R12A, PPP1R12B, PPP1R14C, PPP1R15B, PPP1R3A, PPP1R3C, PPP2CA, PPP2CB, PPP2R1A, PPP2R1B, PPP2R2B, PPP2R5A, PPP2R5C, PPP3CB, PPP4R2, PPP4R3A, PPP6R3, PPTC7, PRDM10, PRDM16, PRDX1, PRDX5, PRELP, PREPL, PRKAA1, PRKAA2, PRKACA, PRKAG2, PRKAR1A, PRKAR2B, PRKCE, PRKCSH, PRKDC, PRNP, PROS1, PROX1, PRPF40B, PRPF8, PRR14L, PSAP, PSEN2, PSMA3, PSMB1, PSMB3, PSMB4, PSMB5, PSMB7, PSMB8, PSMC2, PSMD11, PSMD8, PSME3, PSMF1, PTBP1, PTCD3, PTDSS2, PTGDS, PTGFRN, PTGIS, PTK2B, PTMS, PTN, PTPA, PTPN21, PTPN3, PTPN4, PTPRM, PTPRN2, PTTG1IP, PUM1, PUM2, PURA, PXDNL, PXN, PXYLP1, PYGB, PYURF, QKI, RAB11A, RAB11B, RAB12, RAB14, RAB1A, RAB1B, RAB21, RAB23, RAB2A, RAB33B, RAB3D, RAB3GAP1, RAB5B, RAB7A, RAC1, RACK1, RADIL, RAI1, RALGAPA2, RAMP1, RAN, RANBP2, RAPGEF2, RASA1, RASAL2, RASGEF1B, RASGRP3, RASSF3, RASSF8, RB1, RB1CC1, RBBP6, RBBP7, RBFOX2, RBL2, RBM20, RBM24, RBM38, RBMX, RBPMS, RC3H2, RCAN2, RCN2, RCOR1, REEP3, REEP5, RELN, REPS1, REST, RETREG1, REXO2, RFLNA, RFTN1, RGL1, RGMA, RGS3, RGS5, RHOA, RHOB, RHOBTB1, RHOBTB3, RHOQ, RHOT1, RICTOR, RIMOC1, RIOK3, RMDN1, RMND5A, RNASE1, RNF114, RNF122, RNF14, RNF149, RNF185, RNF220, RNF24, RNGTT, RO60, ROR1, RPA2, RPL11, RPL13, RPL17-C18orf32, RPL23, RPL27A, RPL3, RPL30, RPL3L, RPN1, RPN2, RPS12, RPS14, RPS20, RPS4X, RPS6KA2, RPS6KB1, RPS8, RRAGA, RRAGD, RRBP1, RSRP1, RTCB, RTN4, RUNX1, RWDD1, RYR2, S100A1, S100A10, S100A6, S1PR1, SACS, SAMD4A, SAMD8, SAP18, SAR1A, SAR1B, SARAF, SBDS, SCAF11, SCAMP1, SCAPER, SCARA5, SCFD1, SCHIP1, SCN2B, SCN5A, SCN7A, SCOC, SDC2, SDCBP, SDHA, SDHB, SDHC, SEC16A, SEC22B, SEC23A, SEC24B, SEC24C, SEC31A, SEC31B, SEC62, SECISBP2L, SELENOP, SELENOT, SEMA3C, SEMA4C, SEMA5A, SENP2, SEPTIN11, SEPTIN9, SERBP1, SERINC1, SERINC3, SERPINB1, SERPINB6, SERPINE2, SERPINF1, SESN1, SF3B1, SF3B3, SFRP1, SFXN1, SGCA, SGCB, SGCD, SGCG, SGK3, SGMS2, SGPL1, SH2B3, SH3D19, SH3PXD2A, SH3RF3, SHANK2, SHANK3, SHOC2, SIAE, SIAH2, SIPA1L3, SKA2, SKIL, SKP1, SLAIN2, SLC11A2, SLC12A4, SLC16A1, SLC16A7, SLC16A9, SLC19A2, SLC20A2, SLC25A12, SLC25A3, SLC25A30, SLC25A36, SLC25A4, SLC25A43, SLC25A5, SLC27A6, SLC29A1, SLC2A4, SLC30A1, SLC30A9, SLC38A1, SLC38A2, SLC38A7, SLC39A11, SLC39A14, SLC40A1, SLC41A1, SLC44A2, SLC49A4, SLC4A3, SLC5A1, SLC6A6, SLC71A1, SLC8A1, SLC9A9, SLCO5A1, SLIT2, SLK, SLMAP, SLX4IP, SMAD1, SMAD2, SMAD5, SMAD9, SMARCA1, SMARCA2, SMARCA4, SMARCA5, SMC1A, SMOC2, SMPX, SMU1, SMURF2, SMYD1, SMYD2, SNAPC3, SNAPIN, SND1, SNN, SNRK, SNRNP200, SNRPC, SNTA1, SNU13, SNURF, SNX19, SNX2, SNX5, SNX9, SOD1, SOD2, SON, SORBS1, SORBS2, SORCS2, SORCS3, SORT1, SOS2, SP110, SP4, SPAG9, SPARC, SPARCL1, SPATA20, SPCS3, SPDYA, SPG7, SPHKAP, SPIN1, SPOCK1, SPOPL, SPPL2A, SPPL3, SPRED1, SPRY1, SPTAN1, SPTBN1, SQSTM1, SREBF1, SRGN, SRL, SRPX, SRRM2, SRSF1, SRSF5, SRXN1, SS18, SSBP2, SSR1, ST3GAL1, STAG2, STARD13, STARD7, STAT3, STAU1, STK38L, STOM, STRN3, SUCLA2, SUCLG1, SUCO, SUFU, SUMO3, SUN1, SVIL, SYDE2, SYNE2, SYNJ2BP-COX16, SYNM, SYNPO, SYNPO2, SYNPO2L, SYPL1, TAB2, TACC2, TAF15, TAF7, TAFA5, TAGLN, TANC1, TAOK1, TARS1, TASOR2, TAX1BP1, TBC1D4, TBC1D8, TBL1XR1, TBX20, TCAF1, TCAP, TCF25, TCF4, TCF7L1, TCP11L2, TECPR2, TECR, TECRL, TENM2, TENT5A, TEX2, TEX36, TFG, TGFBR2, TGIF1, TGM2, TGOLN2, THADA, THBD, THBS1, THBS4, THOC1, THRAP3, TIMP2, TIMP3, TINAGL1, TJP1, TLCD4, TLCD4-RWDD3, TLE5, TLL2, TLN1, TLN2, TLR4, TM4SF1, TM9SF2, TM9SF3, TMBIM6, TMED10, TMED5, TMEM120A, TMEM123, TMEM143, TMEM167A, TMEM182, TMEM245, TMEM248, TMEM258, TMEM47, TMEM65, TMEM70, TMEM94, TMLHE, TMOD1, TMT1A, TMX2, TNFAIP1, TNFRSF11B, TNKS2, TNNC1, TNNI3, TNNT2, TNPO1, TNRC6A, TNRC6B, TNRC6C, TNS1, TNS3, TNXB, TOB1, TOB2, TOM1, TOM1L2, TOMM7, TOMM70, TOR1AIP2, TP53INP1, TPM1, TPM2, TRAK1, TRAK2, TRAM1, TRDN, TRIB1, TRIM23, TRIM44, TRIM54, TRIM63, TRIP12, TRPS1, TSC2, TSC22D1, TSC22D2, TSEN15, TSPAN12, TSPAN3, TSPAN5, TSPAN9, TSPEAR, TSPYL1, TTN, TUBA4A, TUBB, TUBB4B, TUSC2, TUSC3, TWSG1, TXLNB, TXNIP, TXNL1, TXNRD1, U2AF1, UBA1, UBA2, UBAC1, UBC, UBE2B, UBE2D1, UBE2D2, UBE2G1, UBE2H, UBE2K, UBE2O, UBE2R2, UBE2V2, UBE4A, UBL3, UBN2, UBQLN2, UBR3, UGCG, UGP2, UHMK1, UNC45B, UNC50, UNC5B, UNC80, UQCC1, UQCR11, UQCRB, UQCRC1, UQCRC2, UQCRH, USO1, USP11, USP13, USP15, USP2, USP22, USP28, USP46, USP47, USP53, USP9X, UTRN, VAMP2, VAMP3, VAPA, VCL, VCP, VDAC1, VDAC2, VDAC3, VGLL4, VIM, VIRMA, VLDLR, VMP1, VPS13A, VPS13C, VWA8, VWF, WAC, WARS1, WBP2, WDR1, WDR37, WDR74, WIPI1, WNK1, WNK2, WSB1, WSB2, WWC3, XIRP1, XIRP2, XPNPEP3, XPO1, XPO4, XPO7, XPR1, XRCC5, XRCC6, XRN1, YAP1, YLPM1, YME1L1, YOD1, YTHDF1, YTHDF3, YWHAB, YWHAE, YWHAG, YWHAQ, ZBTB18, ZBTB20, ZBTB38, ZBTB43, ZBTB47, ZCCHC14, ZEB1, ZEB2, ZFAND3, ZFAND5, ZFAND6, ZFHX3, ZFP36, ZFP36L1, ZFP36L2, ZFR, ZMYND11, ZNF106, ZNF385B, ZNF462, ZNF532, ZNF622, ZNF644, ZNF710, ZNF91, ZYG11B, ZYX
Column: supp_gkw640_nar-01541-h-2016-File009.xlsx-Table_S8_Seed_sites_summary-Unnamed_13
Caption: SUPPLEMENTARY DATA

Genes (1973): A2M, AAK1, AAMDC, ABCA2, ABCC5, ABCC9, ABCD3, ABCD4, ABHD2, ABLIM1, ABR, ABT1, ABTB2, ACAA2, ACADM, ACAT1, ACBD5, ACKR3, ACLY, ACO1, ACO2, ACOT2, ACSL1, ACSL3, ACSS2, ACTA1, ACTA2, ACTB, ACTC1, ACTG1, ACTN1, ACTN2, ACTN4, ACTR1A, ACTR2, ACTR3, ACTR8, ADAM19, ADAM23, ADAM9, ADAMTS12, ADAMTS9, ADAR, ADCY5, ADCY6, ADD1, ADD3, ADGRF5, ADGRL2, ADH5, ADI1, ADIPOR1, ADIPOR2, ADPRHL1, ADRB1, ADSL, AFDN, AFF1, AFF4, AFG3L2, AGFG1, AGK, AGL, AGT, AHNAK, AHR, AIFM1, AIG1, AIMP2, AKAP11, AKAP13, AKAP6, AKAP9, AKT1, ALAS1, ALDH1L1, ALDH2, ALDH5A1, ALDH6A1, ALDH9A1, ALDOA, ALDOC, AMOTL1, AMOTL2, ANK2, ANK3, ANKMY2, ANKRD1, ANKRD2, ANKRD30BL, ANKRD46, ANKRD52, ANP32A, ANP32E, ANXA11, ANXA5, ANXA6, ANXA7, AOPEP, AP1G1, AP2B1, APAF1, APBB1, APLNR, APLP2, APOBEC2, APOD, APOL2, APP, APPL1, AQP1, AQP7, ARCN1, ARF1, ARF4, ARF6, ARFGEF1, ARFGEF2, ARHGAP1, ARHGAP10, ARHGAP26, ARHGAP35, ARHGAP5, ARHGDIA, ARHGEF12, ARHGEF17, ARID1A, ARID2, ARID5B, ARIH1, ARIH2, ARL10, ARL6IP5, ARMCX3, ARMH3, ARPC1A, ARPC2, ARPC5, ARPP19, ARRDC4, ART3, ASAH1, ASB2, ASCC3, ASPH, ASPN, ASXL1, ATAD1, ATAD2B, ATF4, ATF6B, ATF7IP, ATMIN, ATOSA, ATP11B, ATP13A3, ATP1A1, ATP1A2, ATP1A3, ATP1B1, ATP2A2, ATP2B4, ATP5F1A, ATP5F1B, ATP5F1C, ATP5F1D, ATP5F1E, ATP5IF1, ATP5MC1, ATP5MC2, ATP5MC3, ATP5MG, ATP5MJ, ATP5MK, ATP5PO, ATP6AP2, ATP6V0A1, ATP6V0E1, ATP6V1C1, ATP6V1D, ATP6V1H, ATP8A2, ATPAF1, ATRN, ATXN10, ATXN2L, AUH, AZIN1, B2M, B3GALT2, B3GNT2, B4GALT1, B4GAT1, BACH1, BAG2, BAG3, BAZ1B, BBS9, BCAM, BCL7B, BEX3, BLCAP, BMP2K, BMPER, BMPR1A, BMPR2, BNIP2, BNIP3, BNIP3L, BPNT2, BRD4, BRWD1, BSG, BTBD1, BTBD3, BTG2, BTRC, BZW1, BZW2, C14orf180, C18orf32, C1QC, C1R, C1RL, C3, C5orf15, C7, CAB39, CACNA1C, CACNA1D, CACNA2D1, CACNA2D3, CACTIN, CADM1, CALD1, CALM1, CALM3, CALR, CALU, CAMK2D, CAMTA1, CAND1, CANX, CAP1, CAP2, CAPN7, CAPNS1, CAPRIN1, CAPZA2, CAPZB, CARD10, CASQ2, CAST, CAT, CAV1, CAV2, CAVIN1, CAVIN2, CAVIN4, CBFB, CCDC141, CCDC47, CCDC80, CCDC91, CCL2, CCN2, CCNB1IP1, CCND1, CCND2, CCNT1, CCNT2, CCSER2, CCT4, CCT5, CCT8, CD151, CD164, CD34, CD36, CD46, CD47, CD55, CD59, CD63, CD74, CD81, CD9, CD93, CDC37L1, CDC42BPA, CDC42EP3, CDC50A, CDC73, CDH11, CDH13, CDH2, CDH5, CDIN1, CDK12, CDK18, CDKN1A, CDKN1B, CDS2, CELF1, CELF2, CFH, CFL1, CFL2, CFLAR, CHAMP1, CHD4, CHD9, CHLSN, CHMP1A, CHSY3, CILP, CISD1, CITED2, CKAP4, CKB, CKM, CKMT2, CLASP1, CLCN3, CLEC14A, CLGN, CLIC4, CLIP1, CLK1, CLNS1A, CLPX, CLTA, CLTC, CLU, CLUH, CMPK1, CMTM8, CMYA5, CNBP, CNN1, CNN2, CNN3, CNOT11, CNOT4, CNTNAP2, COA1, COL12A1, COL15A1, COL1A1, COL1A2, COL21A1, COL24A1, COL27A1, COL3A1, COL4A1, COL4A2, COL5A2, COL5A3, COL6A1, COL6A2, COL6A3, COL8A1, COP1, COPA, COPB2, COPG1, COPS2, COPS3, COPS4, COQ10B, COQ9, CORO1C, COX14, COX17, COX4I1, COX5A, COX5B, COX6B1, COX6C, COX7A1, COX7A2L, COX7B, COX7C, COXFA4, CPAMD8, CPD, CPEB3, CPEB4, CPED1, CPNE3, CPQ, CPVL, CRADD, CREB5, CREBRF, CRIM1, CRIP2, CRY2, CRYAB, CRYM, CRYZ, CS, CSDE1, CSMD2, CSRP3, CST3, CTDP1, CTIF, CTNNA1, CTNNA3, CTNNAL1, CTNNB1, CTNND1, CTSA, CTSB, CTSD, CTSL, CUL5, CXADR, CXCL12, CXXC5, CYB5R3, CYBRD1, CYC1, CYCS, CYP1B1, CYP2J2, CYP4X1, CYRIB, DAAM1, DAD1, DAG1, DAGLB, DAPK3, DARS2, DAZAP2, DBI, DCBLD2, DCN, DCTN5, DCUN1D1, DCUN1D2, DCUN1D4, DDAH1, DDB1, DDI2, DDOST, DDR2, DDX17, DDX18, DDX24, DDX42, DDX5, DDX6, DECR1, DEDD2, DEGS1, DELE1, DES, DESI2, DGAT2, DGKB, DGKD, DGKI, DGLUCY, DGUOK, DHFR, DHPS, DHX15, DHX32, DHX9, DICER1, DIMT1, DIO2, DIP2C, DKK2, DKK3, DLAT, DLC1, DLD, DLG2, DLGAP4, DLL1, DLST, DMD, DNAAF9, DNAJA1, DNAJA3, DNAJB11, DNAJB14, DNAJB4, DNAJB5, DNAJB9, DNAJC10, DNAJC13, DNAJC15, DNM1L, DNM3, DOCK9, DPP10, DPY19L1, DPY19L2, DPYSL2, DPYSL3, DSG2, DSP, DST, DSTN, DUSP1, DUSP3, DUSP8, DYNC1H1, DYNC1LI2, DYNC2I1, DYNLL2, DYNLT1, DYRK1A, DYRK2, DYSF, ECHS1, ECI1, ECPAS, EDF1, EDIL3, EEF1A2, EEF2, EEIG1, EFCAB11, EFEMP1, EFL1, EFR3A, EGLN3, EGR1, EID1, EIF1, EIF1AX, EIF1AY, EIF1B, EIF2B5, EIF2S3, EIF3A, EIF3I, EIF3L, EIF4A2, EIF4EBP2, EIF4G1, EIF4G2, EIF4H, EIF5, EIF5A, EIF5B, ELAC2, ELAVL1, ELF1, ELN, ELOVL5, EMCN, EMP2, ENG, ENO1, ENO3, ENPP4, EOGT, EPAS1, EPC1, EPDR1, EPG5, EPHA2, EPHA6, EPRS1, EPS15, EPS8, ERBB4, ERC1, ERGIC1, ESYT2, ETF1, ETFA, ETFDH, ETS1, ETS2, EXOC1, EXOC6B, EYA4, EZR, F2R, F3, FABP3, FABP4, FAM110B, FAM120A, FAM135A, FAM177A1, FAM222B, FASTKD1, FAT1, FBLN1, FBLN5, FBN1, FBXO3, FBXO32, FBXO34, FBXO40, FBXW11, FCHO2, FCHSD2, FEM1B, FEM1C, FERMT2, FGD6, FGF1, FGF12, FH, FHIP2A, FHL1, FHL2, FHOD3, FIGN, FILIP1, FILIP1L, FITM1, FITM2, FLNA, FLNC, FLT1, FMC1, FMN1, FMO5, FMOD, FN1, FN3K, FNDC3A, FNDC3B, FNIP2, FOS, FOXP1, FOXP2, FRZB, FSTL1, FTH1, FTL, FUBP1, FUBP3, FUCA1, FUCA2, FXR1, FYCO1, FYTTD1, FZD4, FZD8, G3BP1, G3BP2, GAB1, GAB3, GABARAPL1, GALNT1, GANAB, GAPDH, GAREM1, GARS1, GASK1B, GATA4, GATA6, GATM, GBA2, GBE1, GCLC, GCNT2, GDI1, GDI2, GEM, GFM1, GFM2, GFOD1, GFRA1, GHITM, GIGYF2, GIPC2, GJA1, GJA3, GLP1R, GLRX3, GLS, GLUL, GLYR1, GMFB, GNA12, GNAI2, GNAS, GNB1, GNG12, GNG5, GNL2, GNPTAB, GNS, GOLGA3, GOLGA4, GOLGA5, GOLIM4, GORASP2, GOT1, GOT2, GPAT3, GPD1L, GPHN, GPI, GPNMB, GPRC5B, GPX3, GRB10, GRIA3, GRID1, GRID2, GRIK3, GRIN2B, GRINA, GRM1, GRM7, GRPEL1, GRSF1, GSK3B, GSKIP, GSN, GSPT1, GSTCD, GSTO1, GSTP1, GTF2B, GTF2F2, GYG1, GYS1, H1-10, H1-2, H2AZ2, H2BC21, H3-3B, HACD1, HADH, HADHA, HADHB, HAGH, HAND2, HARS1, HBEGF, HBP1, HBS1L, HDAC2, HDAC5, HDHD5, HDLBP, HEATR3, HECA, HECTD1, HEG1, HERC1, HERC3, HEXA, HIC1, HIGD1A, HIGD2A, HIPK1, HIPK2, HIPK3, HIVEP1, HK1, HLA-A, HLA-B, HLA-DRA, HLA-E, HMBOX1, HMGB2, HNRNPA0, HNRNPA2B1, HNRNPDL, HNRNPH1, HNRNPH2, HNRNPH3, HNRNPK, HNRNPL, HNRNPU, HOMER1, HOOK2, HOOK3, HRC, HSBP1, HSD17B4, HSDL2, HSP90AA1, HSP90AB1, HSP90B1, HSPA1A, HSPA4, HSPA5, HSPA8, HSPA9, HSPB1, HSPB6, HSPB7, HSPB8, HSPG2, HSPH1, HTRA3, HUWE1, HYOU1, IARS2, IBTK, IDH2, IER3, IFI16, IFI44L, IFITM3, IGF1, IGF1R, IGF2, IGF2R, IGFBP3, IGFBP5, IGFBP7, IL6ST, ILK, IMMT, IMPA1, INPP4B, INPP5A, INS-IGF2, INSC, INSR, IPO5, IPO7, IREB2, IRF2BP2, IRS2, ISCU, ISLR, ISOC1, ITFG1, ITGA1, ITGA3, ITGA5, ITGA7, ITGAV, ITGB1, ITGB1BP2, ITM2B, ITM2C, ITPR1, IVNS1ABP, JAG1, JAK2, JAZF1, JCAD, JPH2, JUN, JUNB, JUND, JUP, KALRN, KANK1, KAT8, KBTBD2, KCNIP4, KCNK1, KCNQ3, KCTD12, KDELR2, KDM3A, KDM4A, KDM4C, KHDC4, KHDRBS1, KIAA0232, KIDINS220, KIF13A, KIF1B, KIF5B, KIFAP3, KIFBP, KLC1, KLF2, KLF9, KLHDC2, KLHL24, KLHL31, KLHL7, KMT2C, KPNA3, KPNA4, KPNA6, KPNB1, KSR2, KTN1, LAD1, LAMA2, LAMA4, LAMB1, LAMB2, LAMC1, LAMTOR1, LAP3, LAPTM4A, LAPTM4B, LARGE1, LARP4, LATS1, LCLAT1, LCMT1, LCOR, LDB2, LDB3, LDHB, LETM1, LGALS1, LGALS3, LGALS3BP, LGALS8, LHFPL2, LHFPL6, LIFR, LIMCH1, LIMS2, LIN7A, LIN7C, LMNA, LMO7, LMOD2, LMOD3, LMTK2, LNPEP, LPL, LPP, LRIG1, LRIG3, LRP1, LRP1B, LRP5, LRPPRC, LRRC28, LRRC49, LSM14A, LSM14B, LTBP1, LTBP2, LTBP4, LUC7L2, LUC7L3, LUM, LURAP1L, LYPLAL1, MACF1, MACROH2A1, MACROH2A2, MAEA, MAGED2, MAGI2, MAGT1, MAN1A2, MAN2A1, MAOA, MAP1A, MAP1B, MAP2K4, MAP3K2, MAP3K20, MAP4, MAP4K3, MAPK1, MAPKAP1, MAPKAPK2, MAPKAPK3, MAPRE2, MARCHF1, MARCHF6, MARCHF7, MARF1, MARK3, MARK4, MASP1, MAST2, MAST4, MAT2A, MAT2B, MATR3, MAX, MB, MBD2, MBNL1, MBNL2, MCAM, MCCC1, MCCC2, MCF2L, MCFD2, MCL1, MCM3, MCM9, MDH1, MDH2, MED12L, MED13, MED14, MED23, MED26, MEF2A, MEF2D, MEOX2, MESD, METTL17, MEX3C, MFGE8, MFN2, MGAT4B, MGAT5, MGLL, MGP, MGST3, MIA3, MICAL2, MICU1, MID1, MIDN, MIGA1, MIMS2, MINDY2, MITF, MKNK2, MLEC, MLIP, MLLT10, MLYCD, MMADHC, MMP2, MMUT, MOAP1, MOB1A, MOB2, MPC1, MPC2, MPHOSPH8, MPRIP, MRAS, MRC2, MRPL15, MRPL19, MRPL3, MRPL32, MRPL35, MRPS23, MRPS27, MRPS35, MRPS7, MRTFB, MSI2, MSN, MSRB3, MTDH, MTFR1L, MTNAP1, MTPN, MTUS1, MTX2, MXD4, MXRA7, MYADM, MYBPC3, MYDGF, MYH10, MYH11, MYH6, MYH7, MYH7B, MYH9, MYL12A, MYL12B, MYL2, MYL3, MYL4, MYL6, MYL7, MYL9, MYLK, MYLK3, MYO18A, MYO18B, MYO1C, MYOCD, MYOM1, MYOM2, MYOM3, MYOZ2, MYPN, MYRIP, MYZAP, NAALADL2, NACA, NAMPT, NAP1L1, NAP1L4, NARS1, NAV1, NBEA, NCAM1, NCEH1, NCK2, NCKAP1, NCOA2, NCOA7, NCOR1, NCOR2, NDFIP1, NDFIP2, NDN, NDRG1, NDRG2, NDRG4, NDUFA1, NDUFA10, NDUFA12, NDUFA5, NDUFA6, NDUFA8, NDUFAB1, NDUFAF3, NDUFB2, NDUFB3, NDUFB4, NDUFB6, NDUFB9, NDUFS2, NDUFS3, NDUFS6, NDUFS8, NDUFV1, NDUFV2, NDUFV3, NEBL, NEDD4L, NEDD9, NEK7, NES, NET1, NEXN, NF1, NFAT5, NFE2L1, NFE2L2, NFIB, NFIC, NFX1, NHLRC2, NIBAN1, NID1, NID2, NIPSNAP2, NMRK2, NMT1, NNT, NOAZFP, NOL4L, NOP56, NPC2, NPEPPS, NPLOC4, NPPA, NPPB, NPTN, NR3C1, NR4A1, NRAP, NRARP, NRP1, NTM, NTN4, NUAK1, NUCB1, NUCKS1, NUCLEOLIN, NUP214, NUP58, OAZ1, OBSCN, OCIAD1, ODC1, OGDH, OGN, OGT, OPA1, ORC2, OS9, OSBP, OSBPL10, OSBPL1A, OSBPL8, OSBPL9, OST4, OTUD1, OTUD4, OXA1L, OXCT1, PABPC1, PAFAH1B1, PAFAH1B2, PAIP2, PAIP2B, PALLD, PALMD, PALS1, PALS2, PAM, PANK3, PAPPA, PARK7, PARM1, PARN, PARP1, PARP14, PBX2, PCBP1, PCBP2, PCBP3, PCCA, PCCB, PCDH1, PCDH7, PCGF5, PCGF6, PCM1, PCMTD1, PCNX1, PCSK2, PCYOX1, PDCD10, PDCD4, PDCD6IP, PDCD7, PDE10A, PDE12, PDE1C, PDE3A, PDE4DIP, PDE7A, PDGFRB, PDHA1, PDHB, PDHX, PDIA6, PDK1, PDK2, PDK3, PDK4, PDLIM1, PDLIM3, PDLIM5, PDP1, PDS5B, PDZD2, PEA15, PEBP1, PER1, PERM1, PFKFB2, PFKM, PFKP, PFN1, PGAP4, PGM1, PGM5, PGRMC2, PHAX, PHB1, PHF10, PHF20L1, PHF8, PHKA1, PHKB, PHLDB2, PHTF2, PIAS1, PIAS2, PICALM, PID1, PIK3CB, PIK3R1, PIK3R4, PIKFYVE, PINK1, PITPNB, PITPNC1, PITRM1, PJA2, PKD2, PKIA, PKM, PKP2, PLAA, PLCB1, PLCE1, PLCL1, PLCXD3, PLEC, PLEKHA1, PLEKHA5, PLIN2, PLIN4, PLK2, PLN, PLPP1, PLPP3, PLS3, PLTP, PLXNB2, PMP22, PMPCA, PMPCB, PNISR, PNPLA2, PNPLA8, PNRC2, PODXL, POLR2C, POLR2L, POLR2M, POLR3E, POPDC2, POR, POSTN, POT1, POU2F1, POU2F2, PPARGC1A, PPFIA1, PPFIBP1, PPIA, PPIB, PPID, PPIG, PPM1A, PPM1H, PPM1K, PPP1CB, PPP1CC, PPP1R12A, PPP1R12B, PPP1R14C, PPP1R15B, PPP1R3A, PPP1R3C, PPP2CA, PPP2CB, PPP2R1A, PPP2R1B, PPP2R2B, PPP2R5A, PPP2R5C, PPP3CB, PPP4R2, PPP4R3A, PPP6R3, PPTC7, PRDM10, PRDM16, PRDX1, PRDX5, PRELP, PREPL, PRKAA1, PRKAA2, PRKACA, PRKAG2, PRKAR1A, PRKAR2B, PRKCE, PRKCSH, PRKDC, PRNP, PROS1, PROX1, PRPF40B, PRPF8, PRR14L, PSAP, PSEN2, PSMA3, PSMB1, PSMB4, PSMB5, PSMB7, PSMB8, PSMC2, PSMD11, PSMD8, PSME3, PSMF1, PTBP1, PTCD3, PTDSS2, PTGDS, PTGFRN, PTGIS, PTK2B, PTMS, PTN, PTPA, PTPN21, PTPN3, PTPN4, PTPRM, PTPRN2, PTTG1IP, PUM1, PUM2, PURA, PXDNL, PXN, PXYLP1, PYGB, PYURF, QKI, RAB11A, RAB11B, RAB12, RAB14, RAB1A, RAB1B, RAB21, RAB23, RAB2A, RAB33B, RAB3D, RAB3GAP1, RAB5B, RAB7A, RAC1, RACK1, RADIL, RAI1, RALGAPA2, RAMP1, RAN, RANBP2, RAPGEF2, RASA1, RASAL2, RASGEF1B, RASGRP3, RASSF3, RASSF8, RB1, RB1CC1, RBBP6, RBBP7, RBFOX2, RBL2, RBM20, RBM24, RBM38, RBMX, RBPMS, RC3H2, RCAN2, RCN2, RCOR1, REEP3, REEP5, RELN, REPS1, REST, RETREG1, REXO2, RFTN1, RGL1, RGMA, RGS3, RGS5, RHOA, RHOB, RHOBTB1, RHOBTB3, RHOQ, RHOT1, RICTOR, RIMOC1, RIOK3, RMDN1, RMND5A, RNASE1, RNF114, RNF122, RNF14, RNF149, RNF185, RNF220, RNF24, RNGTT, RO60, ROR1, RPA2, RPL11, RPL13, RPL17-C18orf32, RPL23, RPL27A, RPL3, RPL30, RPL3L, RPN1, RPN2, RPS12, RPS14, RPS20, RPS4X, RPS6KA2, RPS6KB1, RPS8, RRAGA, RRAGD, RRBP1, RSRP1, RTCB, RTN4, RUNX1, RWDD1, RYR2, S100A1, S100A10, S100A6, S1PR1, SACS, SAMD4A, SAMD8, SAP18, SAR1A, SAR1B, SARAF, SBDS, SCAF11, SCAMP1, SCAPER, SCARA5, SCFD1, SCHIP1, SCN2B, SCN5A, SCN7A, SCOC, SDC2, SDCBP, SDHA, SDHB, SDHC, SEC16A, SEC23A, SEC24B, SEC24C, SEC31A, SEC31B, SEC62, SECISBP2L, SELENOP, SELENOT, SEMA3C, SEMA4C, SEMA5A, SENP2, SEPTIN11, SEPTIN2, SEPTIN9, SERBP1, SERINC1, SERINC3, SERPINB1, SERPINB6, SERPINE2, SERPINF1, SESN1, SF3B1, SF3B3, SFRP1, SFXN1, SGCA, SGCB, SGCD, SGCG, SGK3, SGMS2, SGPL1, SH2B3, SH3D19, SH3PXD2A, SH3RF3, SHANK2, SHANK3, SHOC2, SIAE, SIAH2, SIPA1L3, SKA2, SKIL, SKP1, SLAIN2, SLC11A2, SLC12A4, SLC16A1, SLC16A7, SLC16A9, SLC19A2, SLC20A2, SLC25A12, SLC25A3, SLC25A30, SLC25A36, SLC25A4, SLC25A43, SLC25A5, SLC27A6, SLC29A1, SLC2A4, SLC30A1, SLC30A9, SLC38A1, SLC38A2, SLC38A7, SLC39A11, SLC39A14, SLC40A1, SLC41A1, SLC44A2, SLC49A4, SLC4A3, SLC5A1, SLC6A6, SLC71A1, SLC8A1, SLC9A9, SLCO5A1, SLIT2, SLK, SLMAP, SLX4IP, SMAD1, SMAD2, SMAD5, SMAD9, SMARCA1, SMARCA2, SMARCA4, SMARCA5, SMC1A, SMOC2, SMPX, SMU1, SMURF2, SMYD1, SMYD2, SNAPC3, SNAPIN, SND1, SNN, SNRK, SNRNP200, SNRPC, SNTA1, SNU13, SNX19, SNX2, SNX5, SNX9, SOD1, SON, SORBS1, SORBS2, SORCS2, SORCS3, SORT1, SOS2, SP110, SP4, SPAG9, SPARC, SPARCL1, SPATA20, SPCS3, SPDYA, SPG7, SPHKAP, SPIN1, SPOCK1, SPOPL, SPPL2A, SPPL3, SPRED1, SPRY1, SPTAN1, SPTBN1, SQSTM1, SREBF1, SRGN, SRL, SRPX, SRRM2, SRSF1, SRSF5, SRXN1, SS18, SSBP2, SSR1, ST3GAL1, STAG2, STARD13, STARD7, STAT3, STAU1, STK38L, STOM, STRN3, SUCLA2, SUCLG1, SUCO, SUFU, SUMO3, SUN1, SVIL, SYDE2, SYNE2, SYNJ2BP-COX16, SYNM, SYNPO, SYNPO2, SYNPO2L, SYPL1, TAB2, TACC2, TAF7, TAFA5, TAGLN, TANC1, TAOK1, TARS1, TASOR2, TAX1BP1, TBC1D4, TBC1D8, TBL1XR1, TBX20, TCAF1, TCAP, TCF25, TCF4, TCF7L1, TCP11L2, TECPR2, TECR, TECRL, TENM2, TENT5A, TEX2, TEX36, TFG, TGFBR2, TGIF1, TGM2, TGOLN2, THADA, THBD, THBS1, THBS4, THOC1, THRAP3, TIMP2, TIMP3, TINAGL1, TJP1, TLCD4, TLCD4-RWDD3, TLE5, TLL2, TLN1, TLN2, TLR4, TM4SF1, TM9SF2, TM9SF3, TMBIM6, TMED10, TMED5, TMEM120A, TMEM123, TMEM143, TMEM167A, TMEM182, TMEM245, TMEM248, TMEM258, TMEM47, TMEM65, TMEM70, TMEM94, TMLHE, TMOD1, TMT1A, TMX2, TNFAIP1, TNFRSF11B, TNKS2, TNNC1, TNNI3, TNNT2, TNPO1, TNRC6A, TNRC6B, TNRC6C, TNS1, TNS3, TNXB, TOB1, TOB2, TOM1, TOM1L2, TOMM7, TOMM70, TOR1AIP2, TP53INP1, TPM1, TPM2, TRAK1, TRAK2, TRAM1, TRDN, TRIB1, TRIM23, TRIM44, TRIM54, TRIM63, TRIP12, TRPS1, TSC2, TSC22D1, TSC22D2, TSEN15, TSPAN12, TSPAN3, TSPAN5, TSPAN9, TSPEAR, TSPYL1, TTN, TUBA4A, TUBB, TUBB4B, TUSC2, TUSC3, TWSG1, TXLNB, TXNL1, TXNRD1, U2AF1, UBA1, UBA2, UBAC1, UBC, UBE2B, UBE2D1, UBE2D2, UBE2G1, UBE2H, UBE2K, UBE2O, UBE2R2, UBE2V2, UBE4A, UBL3, UBN2, UBQLN2, UBR3, UGCG, UGP2, UHMK1, UNC45B, UNC50, UNC5B, UNC80, UQCC1, UQCRB, UQCRC1, UQCRC2, UQCRH, USO1, USP11, USP13, USP15, USP2, USP22, USP28, USP46, USP47, USP53, USP9X, UTRN, VAMP2, VAMP3, VAPA, VCL, VCP, VDAC1, VDAC2, VDAC3, VGLL4, VIM, VIRMA, VLDLR, VMP1, VPS13A, VPS13C, VWA8, VWF, WAC, WARS1, WBP2, WDR1, WDR37, WDR74, WIPI1, WNK1, WNK2, WSB1, WSB2, WWC3, XIRP1, XIRP2, XPNPEP3, XPO1, XPO4, XPO7, XPR1, XRCC5, XRCC6, XRN1, YAP1, YLPM1, YME1L1, YOD1, YTHDF1, YTHDF3, YWHAB, YWHAE, YWHAG, YWHAQ, ZBTB18, ZBTB20, ZBTB38, ZBTB43, ZBTB47, ZCCHC14, ZEB1, ZEB2, ZFAND3, ZFAND5, ZFAND6, ZFHX3, ZFP36, ZFP36L1, ZFP36L2, ZFR, ZMYND11, ZNF106, ZNF385B, ZNF462, ZNF532, ZNF622, ZNF644, ZNF710, ZNF91, ZYG11B, ZYX
Column: supp_gkw640_nar-01541-h-2016-File009.xlsx-Table_S8_Seed_sites_summary-Unnamed_14
Caption: SUPPLEMENTARY DATA

Paper: PMC5009757 (part 3 of 4)
